Gene lists read by software from the paper's tables and supplementary files (Rummagene). Names were converted to human gene symbols, whatever the organism studied; row order is not kept.

Genes (14): CD47, CDH2, ICAM1, TCEAL1, DNMT3B, KRT19, CD24, CD44, CD274, PTPRC, ANPEP, MUC1, THY1, LGR5
Column: JCLA-34-e23155.nxml--Stem_like_cell_centric_panel
Caption: Purified antibodies were purchased from the companies listed in Table 1 and Table **2**  Purified antibodies about the stem‐like cell‐centric panelAntibodiesCD47c‐MycCD274CD44CD54MetCD24Notch2DNMT3BCD13p21Vimentinp53CD326CD45CD90CK19MUC1OV6CD325LGR5

Paper: PMC7246380
